Paper: PMC11682429
Source: Rummagene, which extracts columns of genes from supplementary tables. Genes are given as human symbols even where the study used another organism, and not in the table's order.

Column: 41598_2024_82614_MOESM2_ESM.docx-0-Name
Genes (23): AKT1, BCL2, CASP3, CTNNB1, EGFR, EP300, FOXO1, HIF1A, HRAS, HSP90AA1, IL1B, IL6, MAPK1, MAPK3, MAPK8, MYC, NFKB1, PIK3CB, SMAD3, SRC, STAT3, TNF, TP53
